Paper: PMC3711140
Gene lists read by software from the paper's tables and supplementary files (Rummagene). Names were converted to human gene symbols, whatever the organism studied; row order is not kept.

Column: v1.xml-TABLE_1-Gene_Symbol
Genes (15): CELF1, DHX8, EIF4G1, HNRNPK, HNRNPU, LIN28B, RBM5, RBMX, SERBP1, SMN1, STAU1, TAF15, TUT4, ZFP36, ZNF346
